Paper: PMC10733431 (part 1 of 3)
Gene lists read by software from the paper's tables and supplementary files (Rummagene). Names were converted to human gene symbols, whatever the organism studied; row order is not kept.

Column: 41467_2023_44279_MOESM4_ESM.xlsx-1c-factor_1
Caption: Source Data
Genes (133): CAV1, RAB5IF, HELLS, CAVIN1, AVPI1, TNNT1, PTGR1, AXL, GNG11, PDCD5, PAFAH1B3, RSPO3, KRT7, EIF4G2, DSTN, METRN, LITAF, ANTXR1, TMSB10, AKR1B1, RRAS, RPS4Y1, MAP1B, ATP5MC1, CEBPB, AKR1B10, C19orf33, POLR2L, CRIM1, ABCC3, COTL1, UCP2, NAA38, TRAM1, PRXL2A, NME4, TXN, ANAPC11, TAX1BP3, FBL, RPSA, PON2, SCD, PCBD1, RPL22L1, AHNAK, MRPL33, DKK1, SNORC, MRPL12, HCFC1R1, ATP1B1, IGFBP4, BASP1, ELF3, TRAPPC1, APOC1, TMEM256, KRT81, SPINT2, ALDH3A1, TM4SF1, CITED4, NQO1, RPS27L, PTMS, MGST1, MRPS12, CLU, SLC25A6, MKKS, AMIGO2, ELP5, POLR2I, IGFBP6, TNFAIP2, UQCRFS1, PPP1R14A, CYB5A, TMSB4X, SQSTM1, EIF4EBP1, RPL26, FTL, AKR1C3, TFPI2, ANXA1, PDXK, ID2, S100A6, CYP24A1, CENPV, PEG10, NENF, LMO4, CRIP1, GPRC5A, RNF213, ANXA2, VMP1, G6PD, PCLAF, BOLA3, PFN1, PGD, NMT1, SAT1, CD24, RPS16, CBX3, TBCB, TXNRD1, RPL27, PFN2, TKT, H2AJ, COX6B1, TARS1, FLNB, ACTN4, SLC7A5, EEF1D, S100A4, AOPEP, AP2B1, ALDH1A1, FTH1, TMEM147, PLP2, AKR1C2, KTN1, UGDH, RAB34

Column: 41467_2023_44279_MOESM4_ESM.xlsx-1c-factor_2
Caption: Source Data
Genes (86): UBA52, FAU, MZB1, RPL5, SYNE2, VAMP8, CD81, YBX1, PARP1, LSM7, PHGDH, SRSF2, TCF3, RPS6, LCP1, COX6C, HINT1, RPL27A, XBP1, UBE2J1, CORO1A, RPS27A, ELF1, RPS25, RGS13, JCHAIN, ID3, DHFR, CD74, RPS3A, NPM3, RPS24, PABPC1, MRPS34, CD52, SERP1, VPREB3, BRI3BP, GCHFR, RPL14, TRA2B, DUT, CD79A, PSMB9, PRKAR2B, DBI, CD79B, RPLP2, GMFG, LAMTOR4, TPD52, ISG20, UCP2, B2M, QPCT, MYC, MFNG, ERH, PPIA, PTMA, MZT1, ORAI2, OAZ1, RPS7, GINS2, ARHGDIB, PAICS, RPS13, FABP5, DCTPP1, SMARCA4, SLC44A1, LIMD2, HMGN3, MBD2, RPS21, TMEM243, RPS23, TCL1A, HLA-B, HLA-DRA, MYBL2, ATP5MG, MYCBP2, GGCT, SMARCB1

Column: 41467_2023_44279_MOESM4_ESM.xlsx-1c-factor_3
Caption: Source Data
Genes (163): CCT5, HSPA8, PLP2, CD81, PSMC3, HMGA2, TPI1, LDHA, POMP, TUBB4B, CD63, TPM2, TNFRSF12A, CALM1, EID1, SRSF7, PARK7, SEPTIN11, EIF4A1, CALU, HMGB1, HMGN2, TMEM158, BNIP3, FST, UBB, HLA-C, PHLDA2, HDAC2, ALDOA, SLC16A3, MT2A, TK1, CNN3, ACTA2, SRGN, DRAP1, SRSF3, CCND1, CKB, ANXA1, STMN1, CAVIN3, MYL12A, SKP1, TAX1BP3, AXL, PSMD8, ANXA5, RTN4, PSMB7, TPM4, DKK1, JPT1, EIF5, PTTG1, DNAJC15, HLA-B, ACTG2, TMED9, HSP90B1, PFDN2, EIF3I, TAGLN2, LGALS1, NDUFC2, SAP18, PLAU, CSRP2, PSMB1, CLIC1, PCMT1, PSMB6, SMS, CD151, ILF2, PIN4, CBR1, MYL6, PRDX2, ACTB, RAN, PCNA, SH3BGRL3, MYL9, SEC61G, ENO1, GSTO1, NUDC, CLIC4, PRMT1, SRP9, JUN, RABAC1, HSPA5, THY1, SNRPC, PSMB3, PSMA4, MORF4L2, CFL1, EMP3, HLA-A, MLF2, TAGLN, ARHGDIA, LMNA, CALM2, DYNLT1, CCT7, TBCB, TUBB6, RHOC, PGK1, MGLL, AP1S2, UBC, CCN1, ADM, VIM, CD59, HNRNPA2B1, COPE, PSMD4, GADD45A, MARCKS, TUBB, EBNA1BP2, H3-3B, SFRP1, PPIB, B2M, TUBA1A, EIF3G, ARPC3, PSME2, C12orf75, MAP1B, CTAG2, CENPW, PRDX6, HSP90AA1, PKM, MYDGF, ANXA2, SPATS2L, KDELR2, CAVIN1, TFPI2, TIMP1, MT1E, CALR, COL6A2, HNRNPDL, BAX, PDLIM7, EEF1E1, NDUFV2, TUBA1B, TPM3, ACTG1, P4HB, MYL12B

Column: 41467_2023_44279_MOESM4_ESM.xlsx-1c-factor_4
Caption: Source Data
Genes (98): MORF4L1, PTTG1, FDFT1, ITGAE, TOP2A, COA6, DYNLL1, TPX2, AP2B1, HNRNPDL, UBE2S, H3-3B, LYAR, SMARCA4, DDX10, GTSE1, TUBB, JPT1, TUBA1B, HMGCS1, H2AZ2, CENPW, ATF4, RHOV, EZR, PSMD14, MTDH, CCNB1, NUSAP1, CDK1, ARL6IP1, RPL39L, ENAH, TUBA1C, MYBL2, TUBB4B, CENPA, CALM2, MZT1, MKI67, MYCBP2, MKKS, SMC1A, BIRC5, RBMX, SLC44A1, EIF5, HMGB3, ENSA, HNRNPA3, CKS2, MORF4L2, ZNF706, SYNE2, HES1, PRC1, DDX21, PAPOLA, SFPQ, LSM5, TCF3, DKC1, PRKAR2B, ANP32E, CMSS1, KPNA2, NUCKS1, PTP4A1, SQLE, ZC3H15, CDKN3, PHF19, POLR2K, CBX1, UBE2C, RBM8A, COX17, SMC4, CYB5B, CDC20, CKS1B, TPM3, SON, LMO4, GCLM, PTGES3, UBE2J1, HPCAL1, ELF1, CENPF, AURKA, PLK1, HNRNPH1, PBK, HMGB2, EREG, ARHGDIA, UBE2T

Column: 41467_2023_44279_MOESM4_ESM.xlsx-1c-factor_5
Caption: Source Data
Genes (195): COX7B, HK1, HSPA8, ODC1, SSB, LSM2, UQCRQ, DYNC1I2, RTN4, COXFA4, MRPL21, SNRPC, UBAC1, SDF2L1, CCT2, HSP90AB1, NDUFAB1, ATF7IP2, MPP1, PDCD2, RANBP1, KCNH2, H2AC25, HNRNPM, TOMM5, MRPL20, MRPL16, NDUFS7, UFD1, NMT1, GHITM, FAM178B, HNRNPH1, PPA1, MRPL41, BCAT1, NDUFS5, TALDO1, PSMB1, CCT3, PRKCB, SF3B5, PRAME, ASNS, NDUFV3, SARS1, PHF19, CYC1, PCMT1, DDX1, CYCS, GADD45GIP1, SON, UQCRH, ATP5MK, PRKAR2B, SACK1A, EIF5B, DKC1, H1-2, PSMC3, LYL1, TFRC, NDUFA12, CCT8, PA2G4, ATP5PF, PIM1, GARS1, HMBS, SRM, FBL, VDAC2, ATP6V1F, TIMM13, G0S2, PPP1R14A, SNAP29, TYMS, HNRNPD, LSM7, FADS1, AURKAIP1, ABCF1, CACYBP, ANP32B, PITX1, TOMM20, HES6, MPC1, SERBP1, PAICS, MRPL14, NDUFB9, NDUFB2, SNRPG, HBE1, HNRNPDL, ACAT2, DDIT4, MPC2, GTSF1, COX5B, ZC3H15, ATF4, BEX4, YIF1B, GATA1, NDUFA5, INSIG1, CCT6A, CSNK2B, TXNIP, SLC1A5, GYPC, COX6B1, SLC25A1, GADD45A, ATP5MF, SRRM1, UBE2L3, EIF2S2, ATP5ME, CCT5, SVIP, ATP5PB, SPATC1L, BOLA3, SNRPE, TARS1, NUDC, NDUFV1, HMGCS1, CKB, SET, CCT7, ATP5F1B, SUB1, TUFM, NMU, PAFAH1B3, MRPL40, DHRS2, COX5A, PSMD14, HSP90AA1, FRG1, IFITM1, EIF3G, HBA1, PSMA7, EIF3K, SOD1, LYAR, BLVRB, ATP5F1D, GSTP1, PRDX6, NDUFA3, ATP6V0B, FASN, GLUL, YDJC, DDX18, ATP5PO, GMNN, PDE4DIP, ATP5IF1, MCM7, PPP2R5C, EIF1AX, EEF1E1, ATP5MC3, HBG2, TCP1, COX4I1, UROD, MRPS21, PSMB2, PHB1, HBG1, UBL5, TIMM44, NDUFA1, MDH2, LSM3, HBA2, POLR2L, EIF3J, HBZ, ECI1, SLC39A4, DDX21, NASP, SSBP1

Column: 41467_2023_44279_MOESM4_ESM.xlsx-1c-factor_6
Caption: Source Data
Genes (214): NBDY, GLRX, BDNF, IFITM3, OST4, CTAG2, MYL6, COL1A2, LPP, KDELR2, ASPH, TTC3, CCL2, SELENOM, COL6A1, DRAP1, ITGB1, TRAM1, SRM, ELOC, TIMM8B, AXL, ACTN1, SPTSSA, TPM1, TCEAL9, TGFBI, COL6A3, PDLIM2, BASP1, CTHRC1, GNG11, ACTG2, MYH9, LTBP1, GYPC, TAGLN, TMSB4X, BNIP3, TMA7, MGST1, MLF2, ANXA5, SEC61B, S100A6, IGFBP5, TPT1, CAV2, CALU, FTH1, RBIS, SERF2, SIVA1, IFI27L2, BRI3, CCDC85B, IDH2, MGLL, FSTL1, ANAPC11, IGFBP6, TMEM243, RND3, RPS20, CALD1, IFITM2, CAVIN3, CAVIN1, CNN3, JTB, ANTXR1, LITAF, DDX10, CCNI, MYCBP2, COTL1, NICOL1, PPP1R14B, RPL28, HSPB1, MYL9, BOLA3, SEPTIN11, LAMTOR5, IGFBP7, ARPC2, TCEAL4, ADAMTS1, DNAJC15, FTL, ATF4, HCFC1R1, CCN2, UQCR11, THBS1, COL4A1, AVPI1, C12orf75, ARID5B, PDLIM7, TOMM5, GPX1, VAMP5, CYB5A, COL6A2, PFN2, ARPC1B, RTL8C, SERP1, FHL2, ACTA2, SLC16A3, HAX1, SPATS2L, FBN2, PHLDA2, NUPR1, RRAS, TSPO, CEBPD, EIF4EBP1, CCN1, DAB2, ID1, ATP6V0E1, RAB13, AHNAK, TRAPPC1, ARLN, ARPC1A, COL4A2, VIM, EID1, TMSB10, SPARC, CTSC, COL3A1, CLIC4, COXFA4, S100A13, RGCC, LGALS3, IGFBP4, ID3, S100A11, RPL36AL, GAS6, COPS9, CEBPB, CAV1, COMMD6, PYCR1, THY1, GPX4, LGALS1, ID2, IGFBP3, PXDN, CD44, TNFRSF12A, BAX, OAZ1, GUK1, TXNRD1, ST3GAL4, CIBAR1, CSRP1, IL11, ADM, LBH, RAB34, SEC61G, MYLK, MT1E, NNMT, LY6E, SMS, CKAP4, GTF3A, SH3BGRL3, TAX1BP3, PPDPF, FAM107B, QSOX1, CSRP2, MYDGF, TPM4, CNN2, PAPOLA, SLC1A5, TUBB6, RHOBTB3, PITX1, COL1A1, CAMK2N1, GNAI2, ITGAE, MDK, DUSP1, GREM1, MIF, DCN, MRPL11, EPAS1, FST, COMT, NME4, TPM2, PHLDA1, BEX3, PTMS, COL5A2, RAB32, FLNA

Column: 41467_2023_44279_MOESM4_ESM.xlsx-1c-factor_7
Caption: Source Data
Genes (189): UQCRQ, H3-3A, TMEM147, NDUFA3, HES1, RPS18, CYB5A, ZNF711, NME4, UBL5, HMGCS1, RPS2, ENSA, BEX3, RPL35, PCLAF, PHPT1, COX6B1, LAMTOR4, ENAH, PDCD2, MRPL14, RPS12, CENPV, TXNL4A, OCIAD2, TMEM256, DYNLL1, GUK1, EIF1AX, HES4, SNRPG, SRSF9, LSM5, MRPL41, RAB5IF, ANAPC11, DYNLT1, PRXL2A, MARCKSL1, PMAIP1, KRT10, SOX4, MRPS21, TMEM230, TSTD1, SRSF2, RPL26, RPL37, RPL19, TOMM7, YBX1, CBX1, BAX, NDUFB2, RPS17, MZT2B, DBI, RPL37A, RPS4X, NENF, SLC25A1, SRP9, MLLT11, MPC1, MRPL57, COX17, SMIM30, ELP5, OAZ1, PARK7, TBCA, HNRNPAB, HMGN3, SNRPE, TIMM8B, NDUFAF8, ATP6V1F, SMC1A, KTN1, UQCR11, SNRPD2, GLO1, STOML2, SLC25A6, SF3B5, NDUFA1, HELLS, RPS11, RPL36A, DHFR, PRELID1, MRPL20, POLR2F, TIMM13, AURKAIP1, RPL23, COA3, HMGN2, LSM3, RPL36, PEG10, RPS10, ADAMTS1, NDUFB1, H2AZ1, IDI1, RPS21, DNPH1, MPC2, TRAPPC1, H4C3, NME3, BRD2, MARCKS, LMO4, GPX4, ATP5PF, TOMM22, SEC61B, LSM4, CENPW, DEK, TTC3, COX7A2, AP2S1, PFN1, ATP5MK, ELOB, RBBP7, HNRNPA3, SRP14, SLC25A39, RPL23A, ARHGDIA, RPL31, RPL18, SNRPD1, RPS14, LAMTOR5, YWHAE, FASN, PARP1, JTB, NT5C3B, RPL39, TFDP1, RPL41, RPL27, COPS9, CENPX, GINS2, RPL29, RPS15, HSBP1, RPL38, RPS19, PIN4, RPS8, MRPL33, AP1S2, DDT, ODC1, NDUFV3, ID4, NAA10, COX7B, CDKN2A, GTF2H5, ABRACL, NAA38, MYBL2, H2AZ2, NDUFB10, POLR2I, MLF2, ITGAE, SUMO2, RAC3, SRM, YBX3, HMGN1, LSM2, TCEAL4, ARPC1A, CSTB, PNISR, PDCD5, UQCR10

Column: 41467_2023_44279_MOESM4_ESM.xlsx-1c-factor_8
Caption: Source Data
Genes (192): BASP1, HDAC2, SOD1, TUBA1A, ATP5IF1, PGD, NAA10, SAP18, PGK1, EIF3I, TUFM, MARCKS, EIF1, NDUFB11, PIN4, COX4I1, BAX, TSC22D1, ALDOA, EEF2, CCNG1, PSME1, PON2, SRP14, SON, RBP1, CSNK2B, NACA, ATP5F1B, CIB1, PSMD8, EEF1A1, P4HB, MORF4L1, PRDX6, PRDX2, RBBP7, TALDO1, EPCAM, GSTO1, UBC, HLA-A, SLC25A6, BLVRB, PRMT1, PSMB2, LITAF, UCHL1, RACK1, MYL12B, RABAC1, UQCRB, MYL6, GTF2H5, VMP1, CALM2, ATP6V0E1, H2AC25, MLLT11, GSTM3, CCT7, PSMD4, ARPC3, FDFT1, COL3A1, RPS4X, RPS7, PNISR, PSMA4, TOMM20, HSPA5, ISG15, EIF3E, PSMB3, ISG20, EIF4A1, CLU, CIRBP, VIM, RPL26, RPL10A, TMEM230, GHITM, ATP5F1A, EIF3K, TFPI2, ENO1, CEBPD, GAPDH, MYL12A, CDKN1A, GADD45A, H1-0, SOX4, ANXA1, VDAC2, YWHAE, H2AJ, ID2, TXNIP, RAB13, CKB, ID4, S100A10, C12orf57, BTG1, CCT2, PMAIP1, FDPS, RPL18, RPS27L, CST3, PFDN5, PSMB6, CYBA, PCMT1, SQSTM1, CCT8, NPC2, H3-3A, UQCRFS1, PHGDH, HLA-B, APOE, CDKN2A, LDHB, KRT8, GLO1, CLIC1, ETFB, PSMB7, TBCB, PERP, PKM, ATP5PO, EEF1D, CPE, CCT5, BTF3, PPIB, ATP5PB, UFD1, BRD2, HLA-C, COPE, TCEAL4, B2M, CSRP2, TKT, ACAT2, DHRS2, CUTA, PAPPA, KRT18, SKP1, QPCT, TIMP1, NAP1L1, MARCKSL1, MORF4L2, IDI1, ACTG1, CBR1, NPM1, PHPT1, TPI1, SLC25A3, AKAP12, PSMB1, BEX4, RPL5, EIF3G, CD63, MRPL40, JUN, TMEM256, SRP9, ACTB, UBB, EIF3F, CCT3, SFPQ, SAT1, HSPA8, EID1, SLC25A5, SSB, LGALS3, COX6A1, ARID5B, KRT19, HSP90B1

Column: 41467_2023_44279_MOESM4_ESM.xlsx-1c-factor_9
Caption: Source Data
Genes (161): DCN, CCN1, RND3, COL3A1, C12orf75, TFRC, CEMIP, CAMK2N1, CD59, LY6E, BRI3, FAM3C, TMEM158, ASPH, LOXL2, LBH, FST, COL1A2, TXNRD1, POLR2L, ARID5B, SH3BGRL3, TIMP3, PITX1, ANTXR1, CDC42EP3, PERP, AXL, MYH9, BEX3, ARLN, MGLL, P4HB, FAM107B, SELENOM, IGFBP3, CD44, ERRFI1, EIF4G2, CSRP1, CCDC80, FLNA, CALR, SERF2, COTL1, LOX, DAB2, TPM2, PFN2, MT2A, BDNF, COL6A3, RHOBTB3, TAGLN, ZFP36L1, FN1, CALU, FHL2, PAPPA, BBLN, TTC3, MPC2, CHPF, SLC16A3, ANXA5, LPP, COL4A1, CDKN1A, CCND1, TPM1, CDK6, MFGE8, BNIP3, NBDY, LGALS1, GLRX, HIF1A, EPAS1, SEC61G, UQCR11, ITGB1, RAB32, NUPR1, CKAP4, SERPINE1, CTHRC1, F3, SELENOW, RTL8C, CD81, CRIM1, CAVIN1, TFPI2, GUK1, MYLK, CALD1, COL1A1, GREM1, CCL2, IGFBP4, GPRC5A, SPARC, HMGA2, TCEAL9, OST4, CD151, PXDN, THY1, GAS6, FSTL1, DCBLD2, TIMP2, RTN4, CYB5A, MYL9, CAV2, ACTN1, COL4A2, COL6A1, NME4, ATP6V0E1, SSR3, KDELR2, CNN2, S100A13, COL5A2, LTBP1, TXNIP, PDLIM2, COMMD6, CCN2, BCAT1, VAMP5, SFRP1, TOMM7, GNAI2, ENAH, SEPTIN11, DUSP1, ACTA2, PLAU, CTAG2, CAV1, COL6A2, CLIC4, LARP6, ADAMTS1, RRAS, COPS9, ARPC2, IGFBP5, FBN2, QSOX1, TRAM1, ADM, THBS1, PPDPF, AHNAK, SPATS2L, IFI27L2, TGFBI

Column: 41467_2023_44279_MOESM4_ESM.xlsx-1c-factor_10
Caption: Source Data
Genes (130): RPS14, YWHAE, POMP, LCK, CD99, LDHB, NOP53, NDUFB1, CORO1A, NAA38, FDFT1, IDH2, RPL6, EIF5A, SNRPF, PSMC3, MIF, GUK1, APRT, VAMP5, AIF1, ABRACL, HMGB1, BTF3, AP2S1, HNRNPA1, GYPC, FRG1, SRP14, NUTF2, TCP1, RPL36, COX4I1, LSM2, NICOL1, MRPL57, NDUFB4, NDUFS5, RPS29, MRPL11, PSMA7, GADD45GIP1, ISG15, GMFG, SEPTIN6, MARCKSL1, SOX4, SNRPD2, PAFAH1B3, RACK1, HNRNPM, FYB1, PSME2, ADA, RPL9, NACA, CHI3L2, UBA52, RPS26, TUBB, RPL31, GTF3A, LCP1, ARHGDIB, DDX1, RNASEH2B, CMSS1, DDX46, SNRPB, EEF1B2, TBCA, CD3D, EIF3F, CENPV, B2M, CD3G, TYMS, CDK6, RPL18, GAPDH, PSMB7, SUB1, CBX3, RPL21, PPIA, RPS9, ELOB, TMEM258, TSTD1, RPL24, SIVA1, RPL5, HINT1, EIF3G, HNRNPDL, PSME1, NDUFA3, SMARCB1, COX6C, RPL34, RPS3A, SVIP, NUCB2, CHCHD2, ACTB, NDUFS7, SELENOW, MZB1, HES4, COX7A2, NDUFA12, C1QBP, OCIAD2, FAM133B, RPA3, CBX1, RPS7, RPS4Y1, STMN1, C12orf57, NDUFB2, ATP5MJ, SMARCA4, SNRPD1, COX7C, EIF5B, IGFBP2, TXNL4A, PSMB9, ATP5MC2

Column: 41467_2023_44279_MOESM4_ESM.xlsx-1c-factor_11
Caption: Source Data
Genes (168): BTG1, RDX, RTN4, CFL1, TCIM, S100A16, PRSS23, CCL2, RPL4, RPS6, IL11, TPM2, ALDH1A1, CYP24A1, TNFRSF12A, ACTN1, KRT18, NPTX1, COL4A1, SOX4, MT1X, SLC25A3, SERPINE1, RRAS, LTBP3, ACTG1, RND3, S100A11, TKT, RPL7A, RPL39, LPP, MFGE8, RPS4Y1, PRXL2A, TPM1, SELENOW, COMMD6, JUN, NAP1L1, IGFBP3, C12orf75, TIMP2, RACK1, CD59, HCFC1R1, RPS5, TGFBI, FLNA, SPINT2, RTL8C, AKR1B1, MT1A, RPS27L, RPS27A, RPS17, HES1, CD151, RNF213, EEF1B2, ID1, CITED4, KRT8, RPL22L1, TPD52, TRAPPC1, PABPC1, ACTB, CDC42EP3, LIMCH1, LGALS1, RPL3, SNORC, S100A4, RPL24, PDXK, PLP2, MAP1B, LOXL2, ACTN4, FSTL1, TGM2, AMIGO2, RAB34, HSPB1, FBL, ZFP36L1, RPSA, DSTN, KRT7, LBH, PTMS, MGST1, CSRP1, IGFBP7, HNRNPA1, NOP53, RPL13A, VMP1, TMEM256, ANTXR1, ID3, EEF1D, TAGLN, TNNT1, ATP6V0E1, RPS11, CD24, TMSB4X, RPS9, TRAM1, JUNB, C19orf33, RPS16, VIM, CCN2, CAMK2N1, PDLIM7, S100A10, IER3, TCEAL4, DCBLD2, EIF3F, CRIP1, RABAC1, RPL12, OCIAD2, RPS19, TP53I3, ENAH, CD44, COL5A2, HPCAL1, NPC2, CST3, FXYD5, EIF3E, RPS3, RPLP1, ANXA2, PMEPA1, TMSB10, DUSP1, CALD1, IGFBP4, MYH9, RPL26, MYL6, TAX1BP3, ABCC3, COL4A2, KRT81, NNMT, RPL36A, MT2A, PHPT1, CRIM1, RPL28, KTN1, RPL10, PON2, ITGB1, LARP6, PLAU, PAPPA, CAVIN1, FLNB, CCDC80

Column: 41467_2023_44279_MOESM4_ESM.xlsx-1c-factor_12
Caption: Source Data
Genes (145): SLC25A39, RPLP2, FAM3C, ODC1, ATP5MK, ADIRF, S100A6, RPLP1, LYAR, NME1, POLR2K, HMGA1, ERRFI1, IER3, RPL18A, EEF1B2, MRPL57, GPX1, DDX46, PCBD1, PABPC1, SLIRP, IFITM3, TMA7, CHCHD10, SRSF9, RPL21, GAL, DCBLD2, AP2S1, PRELID1, H3-3B, GTSF1, PLPP2, PFDN2, FAU, MYC, MAL2, RPS26, TFDP1, DKK1, CSTB, ZNF706, LTBP3, AREG, SPINT2, ISG15, SELENOW, SLC39A4, RPL36AL, TSTD1, RPS28, CENPX, TNNT1, RPL22L1, TOMM22, SEC61G, LSM4, RBP1, RPL30, NUTF2, MRPL11, PHLDA2, NOP56, SUMO2, TMEM147, EREG, ATG12, TXNL4A, GCSH, TSC22D1, PTMA, RPL24, KITLG, EIF5A, TXN, CAV2, ARPC1A, PHLDA1, AKAP12, ATP5F1D, RPL29, RPL38, TRMT112, DMKN, EIF4G2, CHPF, MRPL12, RPL12, PDP1, TPT1, NDUFB9, FABP5, RPSA, GPX4, CRABP2, AP3S1, RBIS, LY6E, HSPE1, RAC3, RPLP0, KRT19, RPL13, S100A4, RPL14, RPS20, PPP1R14B, RPL41, POMP, RPL7, NPM3, RPS2, ITPRID2, NDUFAF8, RPL27A, RPS5, RPL35A, CNBP, AURKAIP1, CIBAR1, MT1E, STOML2, ARHGAP29, KRTCAP3, NICOL1, MRPL20, RPL8, POLR2F, H1-0, SRRM1, CCND1, SNU13, CST6, CYB5B, HES6, RPS12, RPS21, NPW, MTDH, HSBP1, MLF2, RPL36, EZR, ELOC

Column: 41467_2023_44279_MOESM4_ESM.xlsx-1c-factor_13
Caption: Source Data
Genes (150): HAX1, LTAP1, MRPL36, ID1, EIF3I, PSMB3, KRTCAP3, CLDN7, EMP2, CYC1, RAB5IF, SSB, AKR1C2, LGALS3, PSMB2, PLPP2, NNMT, ATP5F1B, TPM3, TK1, SRSF7, DCTPP1, CNBP, SRSF9, TUFM, PSMD8, NME1, GCSH, MORF4L1, KRT86, SNU13, UQCRFS1, PSMA5, PSMD4, GGCT, CCT2, GINS2, GMNN, SLC39A1, FDPS, SSBP1, DKC1, NDUFB4, MRPS34, SNRPF, COMT, CTSC, CBR1, PTGES, RBM8A, GSTM3, SRSF3, GCLM, AKR1B10, TRMT112, TSC22D1, PSMB6, NUDC, NMB, SLC39A4, MRPL9, PSME2, CTSL, AQP3, TUBA1B, AKR1C3, MYL12B, HSPD1, EIF5, NDUFS6, UBE2T, NDUFC2, PA2G4, NDUFV1, RHOV, CACYBP, PRMT1, C1QBP, ILF2, PPIB, POLR2K, PTGES3, ENO1, TMED9, HNRNPA2B1, NUCLEOLIN, MRPL21, VDAC2, NDUFA12, NDUFAB1, PYCR1, PCNA, SLIRP, EBNA1BP2, ANP32E, PRDX1, MRPL12, BOLA1, ELOC, ATP5MC3, AKR1B1, PDCD6, MGST1, NOP56, CCT7, ETFB, DUT, CCT5, PHB1, SPTSSA, ERH, IGFBP2, SNRPB, PFDN2, NQO1, HSP90AA1, RPL39L, CCT6A, CPE, CALM1, SMOX, GAL, MRPL40, GHITM, G6PD, CYCS, RANBP1, MCM7, GPX2, EEF1E1, UGDH, COA6, PTGR1, ST3GAL4, IDI1, MRPL16, LYAR, AKR1C1, NDUFB9, PSMA7, CEBPB, RAN, PSMA4, CKS1B, MDH2, PSMC3, UCHL1, APRT, EPCAM, RPA3

Column: 41467_2023_44279_MOESM4_ESM.xlsx-1c-factor_14
Caption: Source Data
Genes (164): PTGES, SPTSSA, PDCD6, RPL35A, MUC5AC, ABCC3, NMB, ATP5MJ, P4HB, AQP3, DDX10, S100P, PHLDA1, RDX, ERRFI1, MRPL36, SERP1, MAL2, H1-0, MGST1, BPIFA2, SERF2, CCNI, HIF1A, MT2A, LAMTOR5, MTDH, FGG, S100A10, KRT86, CXCL8, DMKN, KRT81, TOMM20, PITX1, ARPC1B, FAM107B, HPCAL1, RPL30, TSPO, CALM1, SMOX, FXYD3, RAB13, TMSB4X, MT1A, SLC44A1, HMGB3, LCN2, ASPH, XBP1, ID1, RPS27, SEC61B, FTH1, S100A16, CRABP2, CPE, AKR1C2, AREG, CEBPB, LTAP1, CYP1B1, KRTCAP3, FTL, TCIM, GPX3, HES1, SEC61G, S100A11, NAMPT, TXNRD1, RPL36A, QPRT, RPL12, JTB, TGM2, AKR1B10, SACK1A, RSPO3, SAT1, LIMCH1, CIB1, GPX2, TCEAL9, TFF1, NBDY, PAPOLA, GSTM3, SNCG, TM4SF1, BST2, S100A9, RHOV, SLPI, MGLL, LITAF, S100A6, CES1, RPL7, GCLM, AGR2, MT1E, NDUFB1, PERP, VAMP8, SSR3, AKR1C1, MT1X, RPS15A, NDUFS6, BBLN, RAB5IF, KRT7, CLDN7, ST3GAL4, S100A14, CSTB, KRT10, TSTD1, CTSL, PTP4A1, EMP2, PRXL2A, RPS25, ENSA, LGALS3, HAX1, AVPI1, SQLE, TMC5, BRI3, ATP1B1, SLC39A1, GPX1, PTGR1, GCHFR, SLC16A3, EREG, DUSP4, CRIP1, RPL37, RPLP1, KDELR2, RPL29, SMIM22, ITGB1, OST4, NUPR1, GLRX, ELF3, COX17, ALDH3A1, PPDPF, MRPS21, GPRC5A, TNFAIP2, BOLA1, S100A13, SQSTM1, CD24, S100A8, IER3, PDZK1IP1

Column: 41467_2023_44279_MOESM4_ESM.xlsx-1c-factor_15
Caption: Source Data
Genes (114): PHF19, RPS28, APOC1, UROD, TMEM258, TIMM44, COMT, TNNT1, ARPC1B, PIM1, CLIC1, UQCRQ, SQLE, SMIM30, TOMM20, ATP5PO, SVIP, FASN, SCD, SLC25A1, SLC1A5, SPATC1L, PPP2R5C, ATP5IF1, NDUFA5, SRGN, INSIG1, LSM2, FDFT1, SNCG, PPP1R14A, ATP5MF, VAMP8, CUTA, ECI1, GATA1, GCHFR, DYNC1I2, CHCHD2, COX5B, PRKAR2B, ATF7IP2, YIF1B, KCNH2, PRKCB, PDCD2, SDF2L1, ATP5MC3, NDUFS7, ATP5PB, SNAP29, BEX4, UFD1, FAM178B, NDUFA1, UQCRB, HK1, MPC2, MDK, ATP5F1D, ATP5MC2, BCAT1, NMT1, TARS1, ATP5ME, GYPC, FXYD5, DNPH1, IFITM1, APOE, NDUFV1, IFITM2, PDE4DIP, NMU, VIM, HES6, LSM7, TFRC, LCP1, MRPL40, RPL22, MPC1, TXNIP, YDJC, DDX1, ATP6V1F, EIF3J, GTSF1, SARS1, EMP3, HNRNPD, COXFA4, PRAME, COX6B1, UBAC1, BBLN, CSNK2B, FADS1, GLUL, COX4I1, UQCRH, PRDX6, MPP1, CYBA, LYL1, TALDO1, DDIT4, RBMX, H1-2, CCNG1, BST2, RPL34, UBE2L3, QPRT

Column: 41467_2023_44279_MOESM4_ESM.xlsx-S1c-No_noise_genes_should_be_compared_to_noise_genes_from_Fig_1c
Caption: Source Data
Genes (73): HMGA1, LY6E, PPP1R14B, EZR, CYB5B, PCBD1, PRELID1, CHPF, ARHGAP29, DCBLD2, PABPC1, NUTF2, CHCHD10, ATP5MK, EIF5A, CAV2, ATG12, LTBP3, MRPL12, DKK1, NPW, SRRM1, HSPE1, PHLDA1, GAL, RPL30, CST6, RPL36AL, RAC3, FABP5, DDX46, ODC1, CIBAR1, PDP1, DMKN, HSBP1, MRPL57, RBIS, TRMT112, H1-0, NPM3, AREG, TOMM22, MT1E, ELOC, RBP1, AP2S1, NDUFAF8, SLC25A39, PHLDA2, AKAP12, RPL22L1, AP3S1, TMA7, CSTB, FAM3C, MTDH, GCSH, CFD, ADIRF, CENPX, TFDP1, STOML2, RPS20, ATP5F1D, TXNL4A, RPL12, SELENOW, ARPC1A, ITPRID2, TSTD1, RPS12, EREG

Column: 41467_2023_44279_MOESM4_ESM.xlsx-S1c-Unnamed_1
Caption: Source Data
Genes (111): LCP1, LYL1, BST2, RPL32, RPL37, APOE, YDJC, H1-2, PPP1R14A, CFD, GYPC, RPL22, SLC25A1, UQCRB, GTSF1, ATP6V1F, RPL34, MRPL40, SDF2L1, IFITM2, NMU, BEX4, UQCRQ, DNPH1, ATP5PF, NDUFA1, DYNC1I2, DDIT4, AP2B1, TMEM258, HK1, SNCG, CSNK2B, GLUL, MDK, MPC2, YIF1B, HMGA1, EIF3J, PRKCB, DDX1, PHF19, FXYD5, EMP3, PDCD2, RPL14, PRKAR2B, FADS1, NDUFA5, PPP2R5C, SERF2, SARS1, CUTA, RBMX, ATP5MC3, SNAP29, INSIG1, UQCRH, MPC1, TFRC, KRT10, VAMP8, CCNG1, HES6, FAM178B, COX5B, ATP5F1D, CYBA, RPS8, ECI1, UROD, PDE4DIP, RPS28, NDUFS7, COX4I1, COMT, TOMM7, ATP5F1E, SCD, BBLN, BCAT1, UBE2L3, PIM1, KCNH2, SVIP, LSM2, TARS1, SMIM30, QPRT, PRAME, MPP1, SPATC1L, NICOL1, COX7C, LSM3, ATP5ME, HMGN1, TXNIP, UBAC1, TIMM44, RPS18, TNNT1, CLIC1, IFITM1, GCHFR, ARPC1B, GATA1, APOC1, NMT1, SQLE, ATP5IF1

Column: 41467_2023_44279_MOESM4_ESM.xlsx-S1c-Unnamed_2
Caption: Source Data
Genes (131): EIF1AX, ATP5PF, CDKN2A, COA3, POLR2I, UQCRQ, SNRPD2, ENAH, MRPL14, ID4, RPL37, NENF, RPL26, MRPS34, PARK7, CKB, ITGAE, H3-3A, ZNF711, RPS19, SLC25A6, RPL7A, GLO1, COX6B1, CDKN1A, CSTB, RPS17, MARCKSL1, MEA1, SUB1, RPL6, RPL18, NAA10, CUTA, RPL39, ATP5MK, TCEAL4, RPL35, SUMO2, ANAPC11, MLLT11, YBX3, HMGN1, PHPT1, COX7A2, SUMO1, RPL23A, RPS15A, DHFR, DDT, ABRACL, ATP5PO, AP1S2, NDUFAF8, RPL36A, BAX, BEX3, COX6A1, H2AC25, RPS10, PARP1, RPS4X, NDUFB11, ARPC1A, HMGN3, SOD1, UQCR10, SRP14, ENSA, HELLS, PIN4, UBL5, POLR2F, MRPL41, PRDX2, RBBP7, YWHAE, SRP9, PMAIP1, UQCR11, RPL36, SOX4, NAA38, DNPH1, COX7B, ELP5, HES1, RPL27, JUN, RPL23, CCNG1, RPS15, RPL41, RPL37A, ID2, HES4, ACAT2, ATP6V1F, NME3, TIMM8B, RPL29, SMC1A, TRAPPC1, HMGN2, BRD2, CST3, MARCKS, H3-3B, SAT1, TMEM147, NT5C3B, COPS9, RPL38, HINT1, TXNL4A, TTC3, NDUFB2, GTF2H5, NDUFA1, TMEM256, DYNLT1, SF3B5, DEK, PNISR, PEG10, MZT2B, RPL19, RPS8, CENPV, NDUFB10, MRPL33

Column: 41467_2023_44279_MOESM4_ESM.xlsx-S1c-Unnamed_3
Caption: Source Data
Genes (138): ALDH1A1, CD59, LARP6, PLP2, CALD1, VMP1, RPS27L, TCIM, RPS19, CITED4, JUN, NPTX1, RPL26, COL4A1, LBH, LGALS1, C19orf33, CAV1, TKT, HPCAL1, AXL, FBL, ABCC3, RNF213, NAP1L1, EIF3K, FLNA, SNRPN, BTG1, AHNAK, RDX, IGFBP3, MYH9, TAX1BP3, RAB34, TMSB4X, MFGE8, TP53I3, PTMS, DUSP1, S100A10, SLC25A3, RPS4Y1, TAGLN, RSPO3, HSPB1, TCEAL4, CAMK2N1, LTBP3, ZFP36L1, KRT7, RPL28, H2AJ, TGFBI, ITGB1, RTL8C, RPL4, S100A4, TAGLN2, NME4, KRT18, PMEPA1, IER3, KTN1, NOP53, C12orf75, MT1X, KRT81, TPD52, SELENOW, EIF3F, SPINT2, TNFRSF12A, PHPT1, COL5A2, MT2A, CSRP1, OCIAD2, TGM2, CRIM1, EEF1D, MT1A, COL4A2, CAVIN1, SNORC, TMSB10, DCBLD2, RPL36A, KRT8, PPP1R14A, CD24, JUNB, FXYD5, AKR1B1, FLNB, TPM1, ANXA2, MRPL33, SERPINE1, CD44, HCFC1R1, ID3, RABAC1, SLC25A6, CRIP1, PAPPA, RPSA, CCL2, TRAM1, RND3, PRXL2A, RPS16, TMEM256, SLC7A5, ACTN4, IGFBP7, PDXK, MAP1B, IGFBP4, CDC42EP3, CD151, ACTB, DSTN, SEC11A, PDLIM7, ACTG1, CYP24A1, NPC2, PRSS23, VIM, ENAH, TNNT1, AMIGO2, ACTN1, TIMP2, CCDC80, IL11, RPL22L1

Column: 41467_2023_44279_MOESM4_ESM.xlsx-S1c-Unnamed_4
Caption: Source Data
Genes (213): ENO1, IFI27L2, HMGB1, PFN1, SKP1, MARCKSL1, PRMT1, TAX1BP3, SRSF7, IL11, COL1A1, C12orf75, SELENOM, EIF3I, S100A6, MGST1, MT1E, CALU, HSPA5, GADD45GIP1, CSRP1, TRAPPC1, COTL1, MYL9, PFN2, ACTG2, TIMP1, PHLDA2, PPDPF, CIRBP, JUN, PSMC3, RAB34, MLF2, MARCKS, NDUFS5, PHLDA1, FAM107B, TMSB10, CALD1, FST, HLA-C, TUBA1A, CAMK2N1, CALR, SEPTIN11, IGFBP3, GPX1, STMN1, BASP1, TUBB6, SPATS2L, TNFRSF12A, PDLIM2, BNIP3, B2M, LDHA, RABAC1, ANXA2, CCNI, LY6E, CTAG2, MYLK, RTN4, DCN, ANXA5, ARPC2, TFPI2, RND3, ID1, FHL2, SNRPC, CD99, CTHRC1, PARK7, CD63, IGFBP7, PFDN2, BDNF, MYL12A, ALDOA, THY1, TCEAL9, TBCB, GNG11, EIF4A1, CCN1, CCN2, H3-3B, TMEM158, COL6A2, AP1S2, IFITM2, SEC61B, HSPB1, MGLL, GAPDH, CAV1, TCEAL4, KDELR2, SLC16A3, MYL12B, CUTA, HMGN2, RAB32, DUSP1, CALM1, CD59, TAGLN, SMS, MYH9, PSMB6, RHOC, HMGA1, EIF5A, TK1, CAV2, LGALS3, TAGLN2, CFL1, BEX3, MDK, CEBPD, FSTL1, DYNLT1, S100A11, POMP, MYL6, GSTP1, GREM1, COL6A3, AHNAK, EID1, ACTB, ID3, RTL8C, RPS27L, PTMS, SEC61G, NDUFB4, EMP3, SRSF3, ADM, ACTA2, PDLIM7, MT2A, SH3BGRL3, COPE, ARLN, TPM4, MAP1B, NDUFV2, TSPO, SPARC, CCL2, CD151, S100A10, VIM, FLNA, AXL, LMNA, MYDGF, TMSB4X, IGFBP5, PSMA7, DKK1, IGFBP6, SUMO1, TM4SF1, S100A13, DNAJC15, BAX, DRAP1, TPM2, ARPC1A, PSMB7, ACTG1, TUBA1B, ID2, HLA-A, SRP9, TPI1, CCDC85B, ITGB1, CSRP2, ARID5B, PSMB1, GSTO1, ACTN1, UBE2L3, AP2S1, CBR1, LGALS1, PLP2, PSMB3, PPP1R14B, COL1A2, CALM2, CAVIN3, COL6A1, CTSC, PKM, IDH2, CLIC1, ATP6V0E1, TPM1, SFRP1, PSMD8, RAC1, CAVIN1, PGK1, IFITM3, VAMP5

Column: 41467_2023_44279_MOESM4_ESM.xlsx-S1c-Unnamed_5
Caption: Source Data
Genes (120): HNRNPM, SMARCA4, PSMB9, RBMX, DYNC1I2, LSM5, HMGN2, DHRS2, MARCKS, DBF4, DYNLL1, CDKN3, CIRBP, KPNA2, CCT5, HSP90AA1, SMARCB1, ENAH, EREG, HMGB2, UBB, UBE2S, COA6, PRKAR2B, PCMT1, ZNF706, MYBL2, CBX3, RPL39L, AP2B1, POLR2K, SRSF3, TRA2B, UBE2J1, CKS1B, SARS1, HNRNPA2B1, SYNE2, MTDH, HMGB1, CCNB1, SON, HNRNPH1, TCF3, PTTG1, PBK, HSP90B1, CDC20, PSMC3, PTP4A1, BTG1, LMO4, NUCB2, HLA-DRA, RUVBL2, TUBB4B, JPT1, TUBA1B, CALM2, ANP32E, FAM133B, SLC44A1, RBM8A, ELP5, H2AZ2, PTGES3, CKS2, AURKA, PHF19, CENPW, HIF1A, SFPQ, BIRC5, H3-3B, PHGDH, CACYBP, STMN1, TPX2, CENPA, UBE2T, MYCBP2, CYB5B, CDK1, DDX18, ATG12, SMC1A, EZR, NUCKS1, ELF1, H1-10, TOP2A, MKI67, ZC3H15, PSMD14, PRC1, ITGAE, PLK1, ILF2, NUSAP1, ARL6IP1, TUBB6, LYAR, UBC, TUBB, CCNG1, SMC4, FDFT1, UBE2C, HSPA8, HMGB3, HNRNPD, EIF5, TUBA1A, HNRNPDL, DDX21, TUBA1C, MZT1, ATF4, CENPF, PMAIP1

Column: 41467_2023_44279_MOESM4_ESM.xlsx-S1c-Unnamed_6
Caption: Source Data
Genes (212): HAX1, MYDGF, TMEM256, CRIP1, DDIT4, CRABP2, TM4SF1, S100A4, FAM107B, ETFB, DMKN, BPIFA2, ENSA, SLC16A3, B2M, BLVRB, MT2A, AKR1C3, UBC, GPX3, HSPA5, ID1, ISG20, PRDX1, GHITM, RAB13, MRPL36, SLC25A3, SKP1, AREG, ALDOA, EPCAM, NDUFV2, ITGB1, COX17, KRT8, MT1X, MAL2, SQSTM1, ARPC3, EIF3E, GPRC5A, GLRX, RHOC, BTG1, TSTD1, CLDN7, PFDN5, S100A6, TSC22D1, PRSS23, PTGES, EID1, S100A14, HPCAL1, TKT, JUNB, AGR2, FAM3C, NUCB2, GCLM, TIMP1, ATP1B1, CBR1, TCEAL9, SPINT2, MGST1, PERP, LDHA, SMIM22, TPD52, NMB, GAPDH, AKR1C1, PRDX2, CST3, MT1A, GPX2, PGD, PGK1, CD63, GSTM3, UQCRB, KRT81, S100A11, CD24, SAT1, CTSL, HLA-C, BST2, HSPA8, MYL12A, EEF1D, LTAP1, ERRFI1, LITAF, KRT86, PKM, MRPS21, AKR1C2, CEBPB, MT1E, TNFAIP2, TSPO, COMT, KRT18, G6PD, EIF1, NNMT, ARPC1B, MUC5AC, S100A13, NQO1, TXNIP, RPL30, PSMD4, HSP90B1, ATP5PB, BRI3, LAMTOR5, CCT8, PTP4A1, PDCD6, PSMA5, CSTB, RHOV, QPRT, H1-0, NDUFB4, S100A10, PRDX6, TXNRD1, AVPI1, SLC39A1, SLC44A1, RSPO3, EREG, MYL12B, ANXA2, UGDH, RBM8A, XBP1, ILF2, NAMPT, IER3, ASPH, SEC61B, TMC5, COX6C, RDX, DDX10, SERP1, S100A9, VAMP8, TGM2, S100P, MRPL9, S100A8, HES1, HLA-A, ELF3, HSBP1, PSME1, LGALS3, ALDH3A1, FXYD5, SEC61G, SACK1A, NDUFS6, LCN2, TALDO1, CES1, SMOX, KRTCAP3, SSR3, KRT7, CYP1B1, TCIM, AQP3, IFITM3, PTGR1, BTF3, S100A16, CALM1, HMGB3, RPL7, SLPI, FGG, SNCG, HIF1A, VDAC2, KDELR2, SLC25A5, ADIRF, FXYD3, CPE, CST6, GPX1, AKR1B10, ATP5MJ, CXCL8, KRT19, COPE, TFF1, FTH1, RPL5, PPA1, CIB1, C19orf33, NDUFB1, ABCC3, IFI27L2
